Paper: PMC3459422 (part 2 of 8)
Source: Rummagene, which extracts columns of genes from supplementary tables. Genes are given as human symbols even where the study used another organism, and not in the table's order.

Column: gmb-35-3-693-suppl1.xls-genes_differential_expressed-Unnamed_18
Caption: derived from the same laboratory and donor animals of the same sex (Table 1). **Table S1 (Supplementary material)**
Genes (2082): CIB1, ASPM, C1orf54, TSPAN5, TTYH1, CNN2, ANKRD60, C6orf89, PBX1, LOXL3, POU3F2, CCL2, MMP1, TAF9B, PSPH, GSE1, NTNG1, CBFA2T2, MAGEA6, ZNF281, FBXO6, PLAUR, SQOR, PLA2G4A, TM4SF18, STXBP2, SMARCA4, CCN4, NIP7, LPCAT2, ZNF480, LEMD1, HP1BP3, TMEM267, ADTRP, MTARC1, TENT5B, AQP1, BNC2, PPP3CC, SF3A1, TCAIM, ATF3, PCDHB14, COBLL1, PAG1, TMPO, SPATA7, CAPN2, FILIP1, SACK1H, EDN3, ITPRID2, STRN, B4GALT1, GATA3, RNF144B, UBAP2L, MMP15, ACTC1, CDC6, LEPR, ICA1, COL15A1, ZNF630, LPL, ZNF107, CALN1, PBK, MMP24, COL26A1, CFL2, NNMT, PLK1, COL4A2, DNAJB4, CLSTN2, SPSB4, MOCOS, TGFBR3, RBIS, NPFFR2, ARID5B, GPX7, ORMDL1, PSMB4, MRPL19, ACKR3, GOPC, CDC42EP5, FNDC3B, SLC3A2, PRKCA, FYTTD1, NNT, LDB1, IGFBP3, STON1, HGSNAT, DLX2, MTDH, GDPD5, EPHA5, FAM149A, SAT1, TRAM2, MMP16, TTLL12, PDLIM4, RYR1, FRMD4A, ERVH48-1, RILPL1, SLC25A36, ROR1, CFAP300, PURG, JUN, ARHGAP23, TAFA5, KLF6, ERO1A, DISC1, SPP1, PCDH1, GPATCH11, ANGPT1, LAMA4, HNRNPD, KCNJ15, AFF3, CD248, FGF2, NRDC, SRGAP2C, MCOLN2, IFNGR2, EPSTI1, DHX37, COG6, NMU, CHML, PCDH7, EMCN, FOXC1, COMT, TNFRSF10D, RNF144A, GXYLT2, RNF103, PCMTD1, ACTRT3, NF2, SH3GLB1, NLGN1, EYA1, HBP1, COL10A1, CHD7, ME3, GSTM2, RRAGD, PRDM16, VAMP4, TMEM37, MARVELD3, ITGA10, ZNF703, TSHZ1, VAMP1, RHBDL3, DACT3, TNS1, MTHFD2L, PRRC2A, TTC17, ATXN1, MAP3K20, GPALPP1, YPEL2, KIFAP3, SMARCD1, ARSJ, HS3ST2, HAPLN3, ZNF207, MATCAP1, CPE, RBM39, TMEM263, SLC18A2, KLHL27, MEGF9, CSTF2T, TANC2, GNB4, MGA, DAAM2, BTNL8, MID1, ZNF195, MYOF, OSMR, BMP5, DNASE1L1, PDGFRA, VCAM1, LDB2, VASH2, SEC24D, SMPDL3A, C1orf210, HINT3, HNRNPA2B1, SLC39A14, GFM2, KATNAL1, FAM174B, SNAI2, RND2, SCLY, SESN2, MBD2, DCN, ZNF628, NRK, TCF4, PPFIBP1, COL3A1, CBS, BCL11B, TERF2IP, CTSO, CASZ1, LAMP2, CBR3, POLR3GL, OGA, SNRPN, QNG1, ZFP28, ABHD5, CERCAM, VAC14, ZNF257, WDR27, NACC1, ASTN2, HHLA1, ZNF462, SSR1, SCGB3A2, ANG, RTP1, CDKN2A, JUNB, FAM149B1, TRIM28, WNT5A, DKK1, ZNF404, RBM43, PLA2G12A, NFIA, RGS5, FBXO11, HS3ST3B1, MCM5, ATOSA, KAT2B, DOHH, ZIC1, CNPPD1, TUG1, DPY19L2, ENOSF1, STMN2, CDC25A, CD47, BHLHE41, BST2, PCDHGB6, PEX11B, TTN, FAP, PNO1, CMPK1, C1QTNF6, PLSCR1, GPATCH2, TMPRSS2, SLC5A3, SNX14, AHR, TIFA, CYGB, LGR5, SLC6A8, CASP4, PRMT2, NMT2, GABRB1, NAALAD2, ISOC1, F2R, PALLD, SNCA, SULF1, GNAS, DUSP1, C19orf12, MORC4, PCDHB10, PCDHA6, AMFR, RPL37A, CRTC3, AKR1C2, TMEM100, GPSM2, KLHL7, MGARP, AKR1C3, GPR87, SEMA6D, CRYZL1, RBM15, GPATCH4, CTSL, RUFY3, ZNF638, MBOAT2, TCEAL7, PCGF5, SIDT2, LSR, COL9A3, CCDC9B, CEP19, F11R, ZNF554, TOP6BL, RIF1, DIP2A, RRS1, RNF213, DRC10, PCK2, KANSL1, FOSB, AP1M2, TBC1D8B, IFITM1, TANK, TNC, PCDHB6, LGALS1, COL5A2, ZNF641, APCDD1L, SCG2, STX12, EIF4G1, ADGRA2, COL14A1, NUCB2, PRKAR1A, AP4S1, STX16, PAFAH1B2, CACUL1, ME1, CDKL3, TLCD1, ZNF25, TMEM154, RGS3, JPH3, WNK1, ELMOD1, YIPF5, NSMCE1, LPIN2, CAV1, TEX14, ANXA3, PLOD2, DOC2B, ZKSCAN1, BIRC2, PSME3, DNLZ, SLC44A5, BCL3, OLFML2A, GOLGA8A, H2AX, EBF1, FOXP1, CDK12, CEP290, LARP4, SYNJ2, CCDC169, SLC5A6, PDK4, CTSB, VEPH1, TTC32, BOK, SERPINB4, RSPO3, FAM114A1, SCARA3, SH3RF3, ANKLE1, WFDC1, TMEM52, TRIM16, TRPS1, GNG4, IDS, COL4A1, UBQLN1, TCF3, PITRM1, HDAC4, ADGRG1, ING4, HGF, MAB21L1, FOSL2, CKLF, BCCIP, PLAGL1, KLF9, BMPR2, GAL3ST3, CYREN, PTCH1, UBTF, ANKRD11, PTPRN2, NIPA1, FCHSD2, KIF1A, ARB2A, PAPPA, AIF1L, RIN2, EHD2, UCP2, SFT2D1, RALB, MED28, BACE1, IFNAR1, FASN, MLLT6, ZNF251, SERPINE2, G0S2, FOS, MRC2, RANGAP1, RAB32, YPEL1, NPAS2, TAF5L, ALDH4A1, CHD6, HNRNPR, PMS1, PBXIP1, SLCO4C1, PI15, COL6A2, TRPC6, TNFRSF19, NTPCR, DRAXIN, ADAMTS3, PITX2, NID2, SLIT2, ADAMTS12, TMTC1, POLD1, TBC1D15, NR2F1, SEC22B, JCAD, DAZAP1, ECM1, POSTN, AHRR, FLRT3, WASL, MXRA7, TBC1D16, COL1A2, NOTCH1, SYTL5, TCEAL2, LEF1, CALM3, CCDC80, ATP10D, NUP98, FOXD1, TAF13, REG1B, ARHGAP5, LGALS3, MYH10, EPHX1, CAB39L, EDEM3, EGR4, PTPRM, CSGALNACT2, PIK3C2A, FZD10, FIBIN, DAZAP2, SLFN11, RBM38, IGSF8, MCEE, PDK1, SLC7A1, MED6, NOC4L, FBXO8, LINGO1, HGH1, ENTPD4, GUCY1A1, PEX11A, BHLHE40, ARL6IP5, PHLPP1, MT1M, CBX5, PARVA, APOC3, ZNF219, MSX2, APOB, CAST, COL13A1, THBS3, FAM111B, UFM1, KMT2A, HOXA3, BTN3A1, EGR2, LOXL4, PIEZO2, WIPF1, CCDC86, TBX2, IRX2, PXK, SERPINE1, PIK3IP1, NUMBL, ALG10B, KBTBD8, DNAJC27, HLA-DMA, CFTR, RNF170, HAPLN1, SMPDL3B, HOMER2, ANKRD13C, GRAMD1C, DLG1, S100A10, NRP2, INPP1, MGP, IAH1, DHRS3, ARHGAP28, CCDC125, MEIS2, EPB41L3, NPR3, GPX8, SPIDR, SLC7A5, SMYD5, UGGT2, SLC16A10, HMGCL, RGS17, SLFN5, NIPSNAP2, GNPDA2, UEVLD, PCOLCE, CEL, LIPG, DPF3, PSPC1, PIK3CA, GUCY1B1, WDR41, GLS, ITGBL1, CTHRC1, HECTD1, TCAF1, SLC1A2, GOLM2, ARRDC4, MBNL1, CDH11, CELF2, ANGPT2, RHOC, EPAS1, BGN, CECR2, CHRNA1, HLA-DPA1, ITGA8, STN1, ING5, LGI1, CAV2, TLR4, H6PD, GSK3B, RBL2, FRZB, TNS3, CNTNAP1, STAT2, SUV39H2, DENND1B, CNKSR2, HAS2, SPTBN2, ARHGEF28, NEGR1, PLEKHH2, CAMK2N1, FRMD5, ZNF37A, KDF1, PAX3, SFPQ, S100A16, AKT3, SIGLEC15, SLC7A8, DDHD2, PARM1, FOXP2, POU2F1, IL1R1, INTS10, MDM2, C2orf68, DDR2, ARMCX4, BKGD, PTGER2, SPAG9, LUZP1, XRN1, TRIM73, ACVR2B, RAB3B, ZNF84, SMG5, EBF2, LHFPL6, MAT2A, PCF11, SPOUT1, TRMT6, ODF2, PACRGL, SLC25A27, TGM2, IGFBP5, FZD1, PSME4, TGS1, ARHGEF39, PHKA1, SF1, LAMC1, TPGS2, MFGE8, ZNF560, TOP1, DLC1, SLC25A46, SLC2A10, RFWD3, TENM4, TFAP2B, CCL27, ELOA, LIMS2, FBN2, NRP1, STAMBP, FBLIM1, SOX9, KCTD12, RIN3, PEAR1, ARC, EFEMP1, IRX1, LCORL, GPER1, RAPH1, PCDH9, PNISR, EIF5A, ZNF662, GPBP1L1, EBF3, GSTT1, SLC1A5, SLC38A4, TNFSF18, PAM, SEMA5A, CCDC102B, NT5E, STXBP6, MLPH, ERAP2, VIM, DUS1L, ADRM1, SCARB2, RAVER1, SMG7, IFIT3, FAXDC2, ZBTB38, TTC39B, RBPMS2, KCNJ8, CCDC92, TMEFF2, GNE, TBC1D19, TTC3, CNOT7, DENND4A, KCNE4, ZCCHC24, TNFSF4, SMCR8, GRIP1, TMSB15A, PLAT, RSPO2, CHN1, CADM4, CD99, SPECC1, TGFBR2, UGP2, GPR155, CAPN6, PLCB1, TMEM125, SNTB2, TICAM1, C1QTNF4, RNASE4, ZNF280B, EXD3, CEMIP, SLITRK6, PRRT2, KPNA1, TOMM40, PLK2, ZSCAN10, CCDC69, RAB40B, FBLN5, PHF12, CEP41, CTF1, IGFBP4, ULBP2, HRH1, TRIQK, FLRT2, GLIS3, RNF24, CADPS2, HLA-DPB1, CDC42, CAPN15, LYN, PPHLN1, KIAA1755, MYBBP1A, MGLL, VEGFC, TNFRSF11A, KCTD18, LYST, IQCK, ARHGAP18, NLE1, CHAC1, CRHBP, IFI44L, DUSP18, TM9SF3, PUS10, TGFB1I1, BEND3, ARL4C, MECOM, ST3GAL1, CPED1, TNFAIP3, MAP3K9, STK32B, CHN2, HTRA1, RNF34, ADAMTS6, ERRFI1, GNG11, FAM221A, EP300, CAD, SNED1, CXCL5, UTP20, KPNA6, ETV1, BRIP1, ST8SIA4, CAMSAP3, NIPAL2, ARMCX3, IRS1, CLDN11, DZIP1, CFI, MON2, GNS, SH3BP2, TFPI2, ERBB4, ERBB3, BBS2, NECTIN3, BMPR1B, LMAN1, PTGR2, RBM5, ARID3B, NTM, CCAR1, ZFP90, NMRK2, C1RL, COG3, PLAU, VAMP5, PLA2R1, ZNF208, HHIP, SLC37A1, CDK14, XPO1, MMP13, ERAP1, BCHE, PHACTR2, TM4SF1, TCF7L2, CDKN2C, KDM3A, NUMA1, RPGRIP1L, HIC1, PCDHB15, FSTL5, MAB21L2, PTGS2, RNASEL, QPCT, PDP1, NUP214, CRYAB, MICALL2, PHLDA2, BNC1, DKK3, FLT1, ARHGAP6, GALNT18, TEC, PDGFC, ARHGEF7, LUC7L, PRRC2C, CNN1, RBP4, ABHD14A, BCOR, RASSF8, CGN, PHLDB2, SUSD2, TYRO3, NBL1, ECRG4, UCHL3, ORAI2, INTS5, HNRNPH1, TRAF4, LRFN5, GOLGA5, ATP5F1C, KIF21A, TLK1, ITPR1, SMARCD3, MAML3, EGFR, COLEC12, DNMT3A, GNG2, PPFIBP2, TMEM220, SLC7A3, FOXF1, GLMP, PRDM2, POLK, FNTB, CFAP95, FUS, TRIM11, MIS18BP1, CLIP4, MRPS25, CADM2, HHAT, DTNA, FKBP9, TMEM14A, ACP3, FBXL18, SPRED1, RRP1, SLC16A4, FKBP7, HS3ST5, SRPX, ARHGAP24, MAGEL2, TCP1, HNRNPU, ZNF749, NREP, MRM2, SERPINB5, ITGA11, L1TD1, ZBTB41, TXNIP, INSIG2, TMEM50B, PDE4D, ANKMY2, NEK7, CCND2, NLRP2, ZNF132, IL10RB, B3GALT1, PDE7B, EREG, TUBA4A, RIT1, INPP5F, CGA, ZFHX4, COL2A1, COBL, LONRF2, ZCCHC13, TMEM45A, HECA, SFN, BEX5, ITGAV, DIDO1, TPBG, LONP2, IFRD1, ZEB1, TMEM163, PSMG3, GMDS, CCDC82, MSRB3, TMEM87B, PLD5, ACSL1, TNFRSF8, SOX5, SH3PXD2A, IL11RA, PAMR1, CA12, SLC16A9, SAMTOR, LAMB1, EPHB6, ATL3, BOP1, PMP22, SORCS1, GRK5, CXCR2, IFI16, SACK1F, FGB, NDRG1, CDKN2B, MYBL1, NOL3, TIMP2, B3GAT1, FBXO4, PUS1, KIAA1549L, SEC23A, VIL1, GPR176, TMEM254, FAM124A, HNRNPDL, LMNA, ZNF503, IRAK2, L3MBTL1, NOX4, ETV5, SPINT1, HOPX, NR2F2, FRMD6, FAM43A, IGFBP7, WDR5B, SAC3D1, SPOCD1, SSTR2, TNFRSF21, GPNMB, PRPH2, ARHGAP29, ZMAT3, SYNE1, KCNJ16, SNX13, TGFB2, GASK1B, ALG9, TNFRSF10C, TNFRSF25, NR3C1, GABBR2, ADORA2B, TFAP2A, TCERG1L, NLGN4X, PGM1, RBM14, LHX4, RTN4R, ALX1, TIPARP, ZNF518B, CIRBP, GLRX, PDXDC1, AGO2, RPUSD3, B3GNT7, RCAN1, PCDHB5, BOC, IL6ST, SLC25A22, HIVEP3, COMTD1, DCBLD2, FSD1L, BEND6, P4HA1, MAFF, AMY2B, MVP, KLHL24, EPHB3, TICAM2, DNAJC12, MTMR11, TNFAIP2, IFT25, TFPI, SERTAD2, P4HA2, FBN1, SULF2, NSD2, PTX3, TWIST2, RAB27B, PRRX1, CCDC50, GPM6A, DIAPH2, FAM8A1, LHX8, RABL6, DHRS1, ZHX1, MAP3K5, CNIH3, MAMLD1, ACSM3, TNIK, ST14, TF, PCGF2, FKRP, SLC25A15, DUSP16, HABP4, STING1, TBC1D9, LGALS8, ATP7A, MCOLN3, WLS, MCM6, ADAM9, AHI1, LRP10, KDELR3, FBLN1, SERTAD4, DST, GPT2, INSYN1, CYBRD1, SYTL4, SEMA3C, IFIT5, TRIP6, RRAS, PSAT1, ANKS6, NID1, SERPINF1, MAGED1, PTGFRN, AK5, NCOA7, EMP1, MORF4L2, CREBRF, MEGF10, STEAP2, SHC4, TELO2, IER3, AEBP1, TSPYL5, AKR1C1, TANC1, DENND2A, FAM110C, SLC9B2, HCFC2, SF3B4, MSX1, ASAP2, NCOA5, COL22A1, HTR7, IKBIP, CARD19, LCP2, CYRIA, SMOC1, ANKH, MTA2, RERG, MTCH2, NUFIP2, CYP2S1, TTLL1, CXCL1, ST6GAL1, DIRAS3, CASP7, PHLDA1, ALOX5, EFEMP2, SLC16A14, NIN, PRKCE, SLC16A6, EID2B, PITPNC1, ZNF148, PLD1, CCNL1, GNG12, VASH1, TTC8, MPP4, CALHM6, TSR1, CD59, PKNOX2, SLC14A1, BAG2, NEDD4L, HMCN1, ARHGDIA, EPS8, VRTN, DIO2, SCAF4, INSIG1, WNK2, TMEM65, ATP8B3, AJUBA, DNAAF5, GABRE, GDAP1, NR4A3, S100A13, DBNDD1, HOXB2, TCF7L1, EIF4A1, PTGR3, IFI6, USP53, PKIB, CLINT1, NAP1L3, CR1L, PIBF1, DAPK1, F2RL1, CSNK1A1, SLC2A8, MMP9, FLI1, RAB22A, STC1, AHNAK2, SIM2, ZNF302, SNTG2, CTSK, GAS2, GLT8D1, PCDH19, SENP3, PCDHB16, DAB2, TMED5, DHFR, HSPA2, CYP1B1, NCALD, PTBP2, CDK5R1, KPNA5, NEDD9, CX3CL1, AHSG, IL15, HLA-E, NFIB, TBX3, SURF2, UPP1, CLDN6, DPF1, P4HA3, TPCN1, INHBA, MAPDA, SYNE2, MCAM, LZTFL1, COX6A1, HNRNPUL1, HOXC6, SPTAN1, IFT80, TMTC2, TMEM107, ZNF439, PATZ1, GDPD1, NCDN, MICAL2, C5orf24, XAB2, HHEX, PRMT6, ADAM12, TMOD3, CLDN23, ARHGEF3, LPIN1, FYCO1, RSRP1, FAM89A, GPR161, ANKDD1A, DCBLD1, ST8SIA2, GSTA4, CCSAP, IER5L, PHC2, CRIP2, TRA2A, WDR5, WFDC9, HPDL, DLK1, CENPV, SCUBE3, COA5, OTUD4, SPINK1, ERICH5, RFX3, ZC3H6, FUT8, EVA1A, BDKRB2, CARF, COMMD3, CLCC1, CRISPLD2, BCL10, CUL7, BCL2L1, MXRA8, GBP1, LYPD1, TAF15, KRCC1, BNIP2, AR, MACROH2A1, SPATA2, PON3, PCDHGA3, UBE2J1, NETO2, NQO1, PDE12, ZNF521, FGF12, NPTX1, IL7R, STON2, FOXH1, SCML1, SLC40A1, USP51, ASPH, MMP10, UACA, EIF1AX, ADCY7, SLC25A37, ELK4, FOXA3, ZBED1, ST3GAL5, A2M, IFI44, FGF5, WDR47, AK7, CUZD1, PHF23, GOLGB1, SMAD6, APPBP2, CFAP96, RASGRF2, THEM4, JOSD1, COL12A1, C14orf132, P3H1, PLEKHA2, DPPA3, BAALC, ATP13A2, NDUFS1, NCR3LG1, ANPEP, TRAK2, SLITRK4, KICS2, HERC1, ICAM1, LOXL1, CSPG4, DPP9, ITGA4, TAC1, EIF1, ZNF354C, SGIP1, EVI5, CCDC66, COL7A1, RGS4, ATP6V0E1, L3HYPDH, TMEM119, STMN3, EPHA7, STARD4, DPEP3, FNBP4, SLC16A3, HACD1, SERPINA1, S100A4, PCNX1, COL25A1, RIMKLB, POLR2L, SH2D3A, PABPN1, JDP2, RRP15, CNRIP1, CACNA2D3, MRPL43, CPQ, PLSCR4, SPOCK1, PPT2, NTRK2, THBD, LTBP2, CFH, LRRC61, FMN2, NTN4, DKK2, CD70, MICA, FN1, ITFG1, HMOX1, PELO, NFIC, LPAR1, GALNT5, KCNMA1, CXCL2, MAMDC2, TMEM167B, PDCD5, SLC15A4, TIMP3, UBASH3B, AGPAT3, BMP1, DNALI1, ERCC1, SORCS2, SMAD9, SLC30A7, ZNF483, RORA, ADRA2A, PDE8A, LRRC8C, CAT, TCIM, FBRSL1, TMF1, PKP2, MAF, SRPX2, IGSF9, B2M, CASKIN2, LIX1L, SERPINB9, COL6A3, SELENOM, SOAT1, LOXL2, YAF2, EMP3, TRIM4, MFAP4, RUNX2, GAD1, LPXN, ARFGAP3, WDR4, RUNX1T1, BMERB1, PROM1, AFP, CHM, FHIP2A, HOXA1, CPSF6, LAD1, COL16A1, IL13RA1, THAP2, TXNDC15, FBXL2, SP100, ST8SIA1, POU2F3, ZFYVE16, CLU, HOOK3, PFKFB4, FAM24B, NLRP1, DAGLB, LNPK, ALPK2, ZNF140, ATF5, SOBP, HEY1, REEP3, SFXN3, DOCK4, TEAD2, ZNF160, AMOTL1, TACR1, ARIH2, RGS20, CST1, EME2, CD44, INTS6L, LNPEP, PTGES, GSN, SPAG4, CBL, SOCS5, GJB2, DLX1, SIRT4, MXRA5, CYTL1, BNIP3, PDGFRB, PCBP2, WSB1, NFATC4, TGFBI, FILIP1L, RGMB, SMPD1, LXN, LIMCH1, ZNF226, MAN1A1, PRR16, CAMK2D, SLC30A5, TACC1, H3-3B, DAP, GLIPR1L1, TXNRD2, FAT3, RFTN1, GOLGA8B, SGCD, PRICKLE1, ENDOD1, HACD4, PTPRE, CPVL, CHAC2, SYNE3, WDR72, NAAA, PXDC1, CALCB, FAABTP, COL5A3, SERPINB1, SEMA3A, SLC38A7, CD302, CD109, SPIB, UBALD1, OTUD6B, NAA15, FASTKD2, SPARC, ETS1, MT-CO1, ANTXR2, RNF19A, CHD3, NPNT, RNH1, ABRACL, ALMS1, COL6A1, NUP160, TET2, MIDN, EFHC1, LIMD2, SETD7, MMP2, MAML2, ROBO2, NECTIN2, PCBD2, CLN6, RGS2, KLRG2, PDE5A, PPP1R14C, ST6GAL2, ZNF846, LURAP1L, DDX60L, SLC1A4, AHNAK, LTBP1, LPAR6, CASP8, SKIDA1, ADCY2, PRDM1, TMEM204, ROCK2, MSI2, GABRA2, JPH1, CHAF1A, COL5A1, H2AP, LARP1, CDH6, DOCK10, WDR1, PCDHAC2, ENG, RPL37, VARS1, VMP1, PHOSPHO2, BAG1, SVIL, SYNC, SYK, HSD17B2, GALC, LYPD6, LTAP1, ERCC4, SLC6A15, KANK2, STRN3, HOXA2, CHRNA9, SRR, COL27A1, SPTBN1, RBM19, HEATR1, PLPPR5, KDM6A, NAIP, ATP1A3, SPATS2, DNPH1, COCH, ZNF514, PATJ, PTGER4, FYRD1, TEAD4, MAP2K2, IL11, OXR1, PFKFB3, DYNLT3, SYNPO2, GLT8D2, PRSS8, LOX, ITPRIPL2, PTPRD, PON1, IGFBP6, AMIGO2, ZNF516, JUP, TIMP1, FABP4, RGS1, RARRES1, HAPLN4, FANK1, ZNF814, ITGB8, OLFM1, POU6F1, CXCL6, PSD3, GLCE, SSBP1, TMEM43, CHD9, FBXO32, CAVIN3, TENT5A, SSPN, INPP5D, CDC25B, RDH10, UHRF2, MPPED2, PRDM14, INTS6, WIPI1, FBXL17, DUSP4, SCAPER, ARHGDIB, RFX4, ADAM28, CNTNAP3, TMEM132D, TCHP, TASOR, NR4A2, MACC1, CHMP4C, BORCS7, COL8A1, APOLD1, EPM2AIP1, EGLN1, MOXD1, TIPIN, CP, CALCA, RPL31, CDC50A, INSM1, DIP2C, PIK3R1, ZNF436, RARB, CEP112, SFXN1, PXDN, DSC2, FOXD3, ANKRA2, NXPE3, ANXA9, TRIM52, EHMT1, OPN3, KLHDC1, ARHGAP35, MBTPS2, GSDMB, NSG1, GPAT4, PCED1A, SEPHS1, DGCR8, PEX6, RUNX1, TPM1, PRAF2, SEC11C, BTN3A2, SYT9, OCLN, TRIO, LIF, CHD4, POLR1G, PLAGL2, SRSF11, WIF1, SCG3, NLK, LRRC27, IPO4, C9orf72, USP30, ZNF83, F2RL2, KATNBL1, DPP10, MAGEA3, LSM4, ASXL3, BRCA2, PAAF1, SAMD5, PCDH10, SULT1C4, BNIP3L, GEM, KLHL34, COL1A1, TSPO, ARID1A, MDFIC, KIF26A, SSBP2, RNF5, SUN1, ANKRD28, ZFAND6, MBD5, LUM, KLHL14, SOX13, RBM24, RBM12, ERGIC2, STK17B, GPR137B, QSER1, SP5, DACH1, EDEM1, SLC25A16, FOXM1, ANKRD36, PDE4DIP, DSEL, SLC39A4, BCL11A, RAB27A, BTN3A3, EDNRA, TRADD, GSTM3, SPHK1, NCLN, BBS12, PLP2, ADAM33, HNRNPL, CCDC88C, VPS41, ZC3HAV1L, RGCC, DBN1, CTBS, LTBP3, CTTN, CAMSAP1, GBP2, PELP1, ATP8B1, ITPK1, STOML1, RHBDF1, MAP1S, PTBP1, RAB12, EMILIN1, SETBP1, STEAP1, PCDH17, CGNL1, EGR1, PRPF38B, FKBP14, SNAPC3, GSTM1, ESRP2, SLC68A1, ACSS2, RBPMS, BBOF1, TRIM38, NAF1, NAV1, SPON2, ITGA2, ADGRL4, PRTG, S1PR3, WWTR1, SOX3, FBXL6, HOXB3, GREM1, GALNT10, IRF9, GYPC, BACE2, FMNL3, USP3, RFTN2, WWOX, CSGALNACT1, SIAE, MAP7, ASXL1, LIN7A, C12orf76, CYTH2, NLRP12, MARF1, MEIS1, FAM229B, MED29, LRRC17, CCPG1, GRIA1, SQLE, CDKN1A, ADD3, NHLRC3, SENP7, CCNG2, ZYX, MTUS1, RHOJ, KDELR2, BCL6, TMEM187, SLC20A1, NMNAT1, ZNRF1, PRCC, NOTCH3, PLN, FRMD4B, AIG1, ELK3, SDCCAG8, EVA1B, SLC1A6, GABRB3, MBNL2, SEC62, RBMS3, PRKAA1, PRKCB, GAS1, SC5D, ZNF599, INO80D, CNOT3, B3GNT5, CSAD, MEPCE, N4BP2L2, NBPF1, MIB2, NUDT6, NIPBL, AAMDC, ANGPTL4, PRSS23, HMGA1, THSD4, OLFML2B, RNF135, CMPK2, SLC67A1, RABGAP1L, BMP2K, SCD5, MMP14, FBXO9, SLC52A2, TRIM61, PRPF18, H2AJ, TCOF1, CYP27C1, RGL1, EDNRB, ZFHX2, RHOBTB3, ZNF862, SLC30A2, SOHLH2, KANK4, GPC4, METTL21A, PNKD, MEF2C, SEC16B, ZNF70, CYFIP2, GLIPR1, INPP4B, SRGN, SSBP3, TWIST1, ELF4, CDC42SE1, THBS2, CD99L2, DCAF10, NOL4L, MAST4, AREG, AFDN, CARD8, NXPH2, MATN3, STARD13, CLMN, CHSY3, TRPC4, SIX1, GATA6, DPYD, PLXDC1, SERTM1, GART, ASPN, RPS6KA3, BTBD7, MXI1, NCS1, ZBTB2, CDK19
